Source: Rummagene, which extracts columns of genes from supplementary tables. Genes are given as human symbols even where the study used another organism, and not in the table's order.

Genes (8): CDC6 CTSC IFI35 IL2RB MAPRE3 MKI67 OXLD1 ZNF697
Column: IJC-157-1746.nxml-TABLE_2-RNA

Genes (83): ACTA2 ACTB AKAP12 ATP5F1E BGN CALB2 CCNB1 CCND1 CDC6 CDX2 CTSC CYFIP2 DES EDAR EDEM1 EIF2AK2 EIF4EBP3 FAM222B FAP FUT1 GADD45B GPD1L GPX1 GSK3A GTF2I HNF4A HSD3B1 IFI35 IL2RA IL2RB INHBA KRT8 LAMA3 LASP1 LDAF1 LIF MAD2L1 MAP3K11 MAPRE3 MCTP1 MFAP1 MKI67 MMP1 MRPL19 MRPL30 MSLN MYBL2 OLFM4 OXLD1 PDXP PGK1 PIGR PIM3 PLIN3 PPARA PPAT PPP1R12A PPP1R9B PRKACA PRSS22 PUM1 PYROXD1 RASA2 SATB2 SF3A1 SFRP2 SLC35A4 SLC6A11 SPP1 TEP1 TGFBR1 THNSL2 TKT TSHZ1 UBB UBXN2A VDAC2 VIM WBP2 WDR70 ZBED4 ZC3H7B ZNF697
Column: IJC-157-1746-s001.xlsx-Ark1-Probe_name

Genes (109): ACTA2 ACTB AGTPBP1 AKAP12 ATP5F1E ATXN1 BGN CALB2 CCDC9 CCNB1 CCND1 CDC6 CDX2 CDYL CTSC CYFIP2 DES EDAR EDEM1 EIF2AK2 EIF4EBP3 FAM13B FAM222B FAP FNDC3B FOXP1 FUT1 GADD45B GCN1 GPD1L GPX1 GSK3A GTF2I HIPK3 HNF4A HSD3B1 IFI35 IL2RA IL2RB INHBA KPNA5 KRT8 LAMA3 LASP1 LDAF1 LIF MAD2L1 MAP3K11 MAPRE3 MCTP1 MFAP1 MKI67 MMP1 MRPL19 MRPL30 MSLN MVP MYBL2 MYC NFAT5 OLFM4 OXLD1 PDXP PGK1 PIGR PILRB PIM3 PLIN3 PLOD2 PPARA PPAT PPP1R12A PPP1R9B PRKACA PRKAR1B PRSS22 PSME3IP1 PUM1 PYROXD1 RASA2 RBM33 RBM39 RERE SATB2 SF3A1 SFRP2 SLC35A4 SLC6A11 SPP1 SRPK1 SUPT5H TEP1 TGFBR1 THNSL2 TKT TSHZ1 TULP4 UBB UBXN2A VDAC2 VIM WBP2 WDR70 ZBED4 ZC3H7B ZKSCAN1 ZNF609 ZNF697 ZNF91
Column: IJC-157-1746-s001.xlsx-Ark1-Gene_symbol

Paper: PMC12375848
